Source: Rummagene, which extracts columns of genes from supplementary tables. Genes are given as human symbols even where the study used another organism, and not in the table's order.

Genes (180): A2M, AARS1, ABCA12, ABCA5, ABL1, ADAR, AFDN, AMBRA1, ANKAR, ARHGEF17, ARID1A, ASCC3, ATAD5, ATG14, ATG2A, BCL2L12, BCLAF1, CACTIN, CAP1, CATSPERQ, CCDC148, CCIN, CCT6B, CD200R1L, CDC42BPB, CDH16, CDK15, CFAP184, CLCN4, CMYA5, COL20A1, COL4A3, COL5A1, COL6A2, COL6A3, CRB2, CSMD2, DNAH11, DNAH8, DNAJC13, DOT1L, DPF1, DUOX2, DUSP10, DYNC1H1, E2F2, EIF1, EIF2AK4, ELAPOR1, ENAM, EPHB1, EPHX2, EPS8L1, ESYT3, F5, FBXL18, FFAR1, FGG, FREM3, FTSJ3, GAPVD1, GIGYF1, GPR33, GRIK2, GRN, GTPBP3, HDAC4, HIP1, IGSF3, INTS6L, IQSEC1, ITGA4, ITSN1, JCAD, KASH5, KCNF1, KCNG4, KIF18B, KMT2C, LEMD3, LENG8, LIFR, LIG1, LLGL1, LPIN2, MADD, MAP3K4, MBTPS1, MEGF11, MFSD2A, MLH1, MPDZ, MYCBP2, MYH7B, MYH9, NAPSA, NAV1, NBEAL2, NCAPD2, NCEH1, NCF1, NMNAT1, NOXO1, NUP107, NUP188, OR10K2, OR10W1, OR1L8, OR52B4, OTOF, P2RY14, PCDHB14, PCDHGC4, PCNX2, PDK1, PIGN, PIK3CG, PLCB3, PLEKHG3, PLK1, PLXNA3, POFUT2, PROM2, PTCH2, PTGER3, PTGR1, RAP1A, RAPSN, REXO4, RHOBTB2, RPL28, RSPH6A, RTL9, SASS6, SAXO6, SCARA3, SCN5A, SEC16A, SEMA5A, SERINC2, SERPINI2, SIRPA, SLC30A1, SLC34A1, SLC41A1, SLC44A3, SLC5A11, SLC7A2, SLF1, SLU7, SORCS2, SP2, SPTB, SRCIN1, SRGAP1, STARD5, SULF2, SUPT5H, SVEP1, TBC1D24, TENT5D, TLR8, TM2D1, TMPRSS15, TMPRSS9, TPR, TRIM54, TRIM66, TRPA1, TRRAP, TXNDC15, UNC5C, VASN, VWA5B1, WRN, YY1AP1, ZBTB40, ZFHX4, ZNF236, ZNF687
Column: 12862_2018_1120_MOESM3_ESM.docx-0-Gene_name
Caption: 0.05 differences between domesticates and their wild or ancient relatives (Table 1, Additional file **3**)  Statistically significant genes detected with LRT and their Ka/Ks ratios. Genes exhibiting significant differences between domesticates and their wild or ancient relatives detected by the likelihood ratio test (LRT). Information included: transcript ID, gene names, p values of the LRT test, Ka/Ks values of wild lineages (W), and Ka/Ks of domesticated lineages (D). (DOCX 190 kb)

Genes (73): ABRA, AKAP9, ARHGAP25, BANK1, BMP2K, CCDC152, CCNF, CCT8, CD101, CDCA7L, CEP290, CHPF, COBLL1, COCH, CSPG4, CSPP1, DLL1, EHMT1, EIF4G1, EMILIN3, ESYT3, FBXL20, FREM2, HARS1, HGF, IFT140, ITGB1, JAK2, KANK1, KANSL3, KLHL11, LAMB4, LRIF1, MACF1, MCM10, MLH1, MRTFB, MTCL2, MUSK, MYO18A, NSD1, OR5AS1, PAPPA2, PCDH19, PCNX2, PCSK6, PELO, PIPOX, PJA2, PLXND1, PREX2, PRKCI, PTCHD3, RALGAPA1, RHOU, RUSC2, SAAL1, SCIN, SCP2, SLC45A3, SORCS3, SPICE1, STRIP2, SVIL, TBX15, THNSL2, TIE1, TNIK, TTBK1, USH2A, UTRN, WASHC5, ZBBX
Column: 12862_2018_1120_MOESM3_ESM.docx-1-names

Genes (150): AACS, ABCA10, ADAMTS14, ADAMTSL3, ADD2, ADGRV1, AFAP1, AFG2B, AGAP3, ALDH5A1, ALS2CL, ANKEF1, ARHGEF26, ARHGEF7, ASB16, ATP2A3, ATR, BPTF, C1orf141, CCDC110, CCDC61, CCHCR1, CDH22, CDK5RAP2, CHAT, CHD5, CLCN7, COL22A1, CPA1, CPED1, CPZ, CREBBP, CRTAC1, DDB1, DNAH2, ELAC2, F5, FAM13C, FAM169A, FAT1, FBN2, FCHO2, FER1L5, FICD, FLT4, GCN1, GIGYF2, GLIS1, GNPTAB, GRAMD1A, GREB1, GRWD1, GSE1, GUCY2D, HECW2, IGSF3, INSR, INSYN2B, ITGA11, ITPR2, KALRN, KCNU1, KEL, KIF1A, KMT2B, KMT2C, LAMA1, LONP1, MAP2, MAP3K5, MEGF10, MPIG6B, MPL, MYCBPAP, MYH9, MYO16, MYO7A, NDUFS2, NEFH, NLRC5, NLRP1, NOC3L, NOTCH1, NPHP1, NRAP, NSD2, NWD1, OTOA, PAQR6, PDXP, PEX1, PHACTR2, PIEZO1, PIK3C2G, PITPNM3, PKHD1, PPIL2, PPP1R12C, PRDM16, PRPF39, PRPF6, PTK2, R3HDM2, RPS25, RTTN, SCRN2, SEMA5A, SH2B2, SHC1, SLC12A5, SLC15A1, SLC4A11, SLC4A2, SLC6A20, SMC1A, SMPD4, SNED1, SNX29, SPATA22, SUSD1, TASOR, TELO2, TIE1, TLN1, TNC, TNS3, TOPBP1, TRAPPC5, TRAPPC9, TRERF1, TRIOBP, TULP3, UNC79, UNC80, VIL1, VPS9D1, VWCE, WNK1, WNK4, WRN, WWC1, XDH, XKR5, YIF1B, ZCCHC4, ZMYM4, ZMYND8, ZNF23, ZNF827, ZW10
Column: 12862_2018_1120_MOESM3_ESM.docx-2-names

Genes (116): AAGAB, ABCG2, ABHD12, ABTB2, ACTA1, ACTB, ANXA7, ARPC1A, ASIC3, ATP5MC2, AURKC, BCAP31, BRIX1, BUD23, C10orf88, CCT7, CD1E, CHRNB2, CIAO2A, DDN, DEGS1, DMBT1, DPPA4, DRG1, E2F4, EML6, EVPL, FAM114A2, FAM53B, FDPS, FOXL1, GGT6, GLI3, GNB1, GPAA1, GSR, GTF2A2, H2AX, HAO2, HNRNPDL, HPRT1, HSPA12A, HSPD1, IGFN1, ISCU, LRCH4, LRRIQ3, MARCKSL1, METAP2, MKNK1, MNS1, MRPL27, MRPS9, MTFR2, MYH1, MYH13, NCAN, NDUFB10, NDUFB2, NISCH, NME1, NOX3, NXNL1, OBSL1, OR2A14, OR2D2, OR4C16, OR52D1, OR5AC2, OR9K2, PCNP, PDCL3, PEAR1, PECR, PIGO, PKP4, PLPBP, POLR3E, PXYLP1, RAN, RAP1A, RESF1, RPEL1, RPF1, RPS23, RPS27A, RPTN, RSL24D1, SACK1H, SAXO4, SEC13, SH2B1, SLC25A5, SNW1, SPRING1, STK24, STK38, STOM, SUGP2, THAP12, THSD1, TJP3, TLCD3A, TNN, TRAPPC4, TSHZ2, UBE2E3, UPRT, USP1, VDAC3, VIM, VPS52, VWA2, XRCC6, ZFP36L1, ZFP36L2
Column: 12862_2018_1120_MOESM3_ESM.docx-3-names

Genes (122): ABCA12, ACACB, ADAMTS16, AKT1, ANO8, ANPEP, ANXA3, AP3D1, ARSL, ASTN2, ATF4, ATP5F1A, AVPR1A, B4GALNT4, BRWD1, C8B, CCDC85A, CCDC88C, CD72, CDC42BPA, CDK5RAP2, CDT1, CLPTM1L, COCH, CPA4, CRYGN, CTNNA1, CTNNAL1, CUL7, CYP2S1, DHRS7B, DOCK10, DOT1L, DPYS, DVL3, E4F1, EVC2, FMNL1, GBA2, GCAT, HCFC1, INF2, INO80, IRX2, JAK3, JUNB, KIDINS220, KLC2, KRT36, KRTAP4-1, LIPE, LLGL2, LOXL1, LRP5, LRP8, LYPD1, MAGI2, MYH13, MYH3, NBAS, NFATC1, NLRX1, NOTCH1, NUP93, OR4D11, OR4K13, OSBPL10, OSMR, PAK4, PDZD2, PHF3, PITRM1, PIWIL3, PKD1, PLBD2, POF1B, POLR1A, POLR2A, PPP2R2C, PPP4R4, PRKCSH, PTPRJ, QTMAN, RAPGEF1, RIPOR3, RPS6KA4, RPS6KC1, SAXO4, SCN3A, SEMA5A, SGK2, SLC18B1, SLC4A5, SLIT3, SMARCA4, SPEF1, SPTAN1, STXBP5L, SUN5, SYTL4, TAB1, TAF1A, TBC1D32, TENM3, TIMELESS, TLL1, TMC5, TNS4, TRIO, TTYH1, VARS1, VPS52, WDFY3, WDR62, WIPF3, YLPM1, ZAN, ZBTB17, ZNF112, ZNF606, ZSWIM8, ZWILCH
Column: 12862_2018_1120_MOESM3_ESM.docx-4-names

Genes (270): A2ML1, ABI3BP, ACACB, ACAD8, ACCSL, ACTL10, ADAM18, ADARB2, ADCY2, ADGRG6, AFAP1, AKAP9, AKR1C3, ANK3, AOC2, AP3B1, APBA3, APOA4, APOL1, ARHGEF11, ARHGEF17, ARMC2, ASIC3, ASPHD2, ASXL1, ATP1A3, BCL9, BIRC2, BLM, BPIFB6, BRCA1, C17orf78, C19orf12, C19orf44, C1QTNF9B, CA3, CANT1, CC2D2A, CCDC60, CCDC88C, CCR10, CDH22, CDON, CEP131, CEP295NL, CEP76, CFAP92, CHAF1B, CHAMP1, CILP, CKMT2, CLCA1, CLEC12B, CMKLR1, COL28A1, COL4A2, COL6A3, COL8A2, CORIN, CPED1, CPNE5, CPT1A, CRYBG2, CSPG4, CYB5R1, DCHS1, DHX58, DIS3, DLGAP4, DMKN, DNAJA2, DOCK11, EMID1, EPHA6, EXT2, F10, FAM117A, FAN1, FAT1, FICD, FILIP1, FKBP4, FLG, FLNA, FNBP1, FOXM1, FUCA1, FYCO1, GPR158, GPR55, GRM4, H2AC13, H3C10, HEATR5A, HECW2, HEMGN, HERC4, HIVEP1, HLA-DQA1, HLA-DQB2, HPN, IFI27L2, IGF2R, IL22RA1, IL31RA, INSYN1, INVS, ISG20, ITGAM, ITPR3, KATNIP, KCNH8, KCNT2, KIF2B, KIF5B, KLHL42, KRT33A, KRT73, KRT82, LCP1, LDB2, LIAT1, LIMD1, LRFN2, LRRK1, LYPD6B, MAB21L3, MARVELD2, MC5R, MCM3, MCPH1, MEGF11, MEGF8, MEP1A, MEP1B, METTL22, MLLT1, MLPH, MTA3, MUSK, MYBBP1A, MYBPC2, MYH14, MYH15, MYO18A, MYO1C, MYOM2, MYT1, NCOR2, NDUFV3, NF2, NFE2, NFKB2, NIBAN1, NOTCH2, NPNT, NPR2, NPR3, NSUN4, NWD1, NXF1, OR10A3, OR2D3, OR2F2, OR4D1, OR51F2, OR51S1, OR52A5, OR52E2, OR52K2, OR6C4, OR8J1, PAM, PC, PCDH17, PCNT, PDPR, PGPEP1L, PHKA1, PIANP, PLB1, PLCB2, POSTN, POU2F1, PP2D1, PPP2R5D, PRKAR1A, PRKCA, PRL, PRSS35, PSMD1, PTGS1, PTPN23, PTPRF, PTPRG, PYGB, PZP, QRICH2, RAB11FIP1, RAET1G, RAET1L, RAPGEFL1, RDH16, RIF1, RIN3, RIPK1, RP1, RRP12, RYR3, SALL1, SBF2, SCN5A, SEC14L4, SERPINE1, SETD1A, SH3TC1, SLC13A4, SLC30A5, SLC35A4, SLC7A4, SLC9A4, SNRNP200, SNX8, SSH2, SUCO, SUSD6, SYMPK, TAAR9, TAF1D, TBC1D4, TBCCD1, TCTN2, TDRD10, TEK, TET2, TGFBRAP1, TGM3, TIGD2, TMEM181, TMEM245, TMEM63A, TNFRSF8, TNRC18, TNS2, TOPBP1, TPRG1L, TRAPPC12, TRIM71, TRMT2A, TRPM4, TSHZ3, TTF2, ULK3, UPK3A, UTP25, VAC14, VIL1, VSIG4, WDR19, WDR44, WFDC8, WIPI1, WWC1, ZNF235, ZNF263, ZNF282, ZNF318, ZNF750, ZRANB3, ZSWIM2
Column: 12862_2018_1120_MOESM3_ESM.docx-5-names

Genes (333): AAAS, ABCA4, ABCC8, ABCG1, ACACB, ACO2, ACTN4, ACTRT1, ACVR1B, ADAMTS7, ADPRH, AFP, AIFM1, AIFM2, AIFM3, AKR7A2, ALAS1, ANGPT4, ANK3, ANKDD1A, ANKMY1, ANKRD9, ANO10, AOAH, AP1M1, APOA4, APOOL, ARHGAP20, ASGR2, ATG2A, ATG2B, ATG4D, ATP13A5, ATP6V1C1, BACE2, BMPR1B, C1orf94, C4A, C5orf22, CAMK1G, CAPN12, CARS1, CCDC13, CCDC141, CCDC183, CCDC62, CCDC73, CCHCR1, CCNF, CCR2, CD164L2, CDC42BPG, CDCA2, CDCP2, CDK12, CEACAM20, CEP290, CHD1L, CHD3, CHD7, CHIT1, CHML, CILP2, CLIP4, CLVS1, CNIH3, CNNM1, COLEC11, CPPED1, CRYGB, CSNK1E, CTNND1, CUX2, DAW1, DCLK3, DCLRE1C, DDX47, DENND2A, DEPDC7, DGKZ, DHX37, DHX8, DNAH1, DNAH8, DOT1L, DPY19L4, DST, DYRK2, E2F8, EDRF1, EEF2, EEF2K, EFHB, EFS, EIF4G1, ENPEP, EP300, EP400, EPHB4, EPS15L1, ERCC6L2, ESCO2, EXOG, F13A1, FABP3, FAH, FAM110B, FAT1, FAT2, FAXDC2, FBXL7, FBXO24, FGFR4, FKBP1A, FLT4, FMNL1, FOLR2, FRAS1, FZR1, GCK, GIMAP8, GLIS2, GOLGA4, GPAT2, GPM6B, GRAMD1C, GRB14, GRM8, GTF3C1, HK2, HOMER3, HPS6, HS3ST5, HTR3A, IFNW1, IGDCC4, IL11RA, IL5RA, IRX6, ISCA1, ITGA2, ITGA5, ITGAL, ITGAV, JARID2, KDM3B, KIAA0408, KIF1B, KIF26B, KLHL21, KLHL30, KMT2D, KRT2, KRT28, KRT5, KRT72, LIMK1, LPO, LRCH4, LRIT2, LYVE1, MAB21L3, MACF1, MAGI3, MAOA, MCRIP2, MED15, MEGF8, MEP1A, MFRP, MGAT1, MID2, MIF4GD, MIGA2, MNX1, MRC1, MRC2, MSH4, MT-CO1, MT-CO3, MT-ND3, MT-ND5, MUC20, MYBPHL, MYH1, MYH7B, MYO5A, MYOT, NCF1, NEK10, NPR2, NRXN2, NSUN4, NUP98, NXF2, OAF, OLFML1, OR1L3, OR2J3, OR4D10, OR52E5, OR8D2, OR8U3, P2RX2, PAXBP1, PCARE, PCLO, PDE6C, PDZD2, PFAS, PGAM1, PGAP6, PHF8, PI4KA, PIAS3, PIEZO2, PISD, PLA2G4F, PLEKHA6, PLEKHA8, PLEKHD1, PLEKHM2, PLIN5, PLXND1, POLA2, POLD1, POLR1A, POLR3A, PPP2R1A, PRDM15, PRKCG, PRKCQ, PRSS56, PSAP, PSMD5, PTK7, PUS7L, RAB19, RAB27A, RAD51AP1, RAG1, RAPGEF5, RARA, RASGRP4, RBBP6, RELA, RIMS1, RIPK1, RIPOR3, RNASEH2B, RNF213, RPGR, RPL3, RPS16, RPUSD3, S1PR3, SATB1, SBF1, SEMA3E, SEMA3G, SGIP1, SHROOM2, SIRPB1, SLAMF1, SLC25A53, SLC35H1, SLC66A3, SLC9C2, SMARCA2, SNCAIP, SPATA31G1, SPTB, STAG3, STAT5A, STING1, SUCLG1, SUGP2, SUPT5H, SYNJ1, TACC2, TAF2, TARS1, TBC1D14, TBL1X, TCEAL8, TEAD1, TECTA, TFIP11, TG, THOP1, THSD7A, TLR1, TMCO4, TMEM145, TMEM187, TMEM35A, TNPO3, TNS3, TOGARAM2, TRIM46, TRIM66, TRPC7, TRPV2, TRPV6, TRRAP, TTI1, TTYH2, ULK1, UNC13B, UNC80, UPK3A, VANGL2, VPS26C, VPS9D1, WDFY4, WDHD1, WDR97, WFDC3, WWC2, XDH, XYLT2, ZACN, ZFHX3, ZFHX4, ZFR2, ZHX2, ZNF157, ZNF280C, ZNF501, ZNF526, ZNF839, ZSCAN30, ZSWIM4
Column: 12862_2018_1120_MOESM3_ESM.docx-6-names

Genes (110): AASDH, ACOT4, ADAM12, ADAM28, ADCY4, ADCY8, ALG2, ANXA6, AP5Z1, APCDD1, ARHGEF2, BARHL2, BRD3, C18orf54, C8A, CEP131, CERS5, CFAP97, COCH, COL4A2, COL5A1, COL7A1, CORIN, CPT1C, CSMD3, CTIF, DAAM2, DBX1, DDX54, DIP2A, DLEC1, DPEP2, DPEP3, EML3, EPS8L1, ERCC4, ESYT1, EXOC8, FAM135B, FAM184B, FAM20C, FASN, FGFR4, FLII, GBX1, GRIN3A, GRK5, HCN3, HERC5, HHIPL1, IMPG2, IQGAP3, KGD4, KIF13B, KIFC3, LINGO1, LRP1, MBOAT7, MGAT4B, MMP3, MORC1, MPLKIP, MRPS30, MYADML2, MYH8, MYO9B, NCAM2, NELFA, NFASC, NUP205, PABPC4, PFKP, PHACTR4, PIK3R6, PKLR, POU2F3, PPP1R16B, PRR12, PTPRF, RBM19, RGL3, RGS22, RIPOR3, RPS6KA5, RPS8, RUNX1, SDK1, SELENBP1, SEMA4D, SLC12A9, SLC14A2, SORBS1, SPOCD1, SSC5D, SUSD1, TANC1, TMEM132E, TRAPPC11, TREH, TREM2, TUBGCP3, UNC93A, VWA8, ZFR2, ZMYM3, ZMYND15, ZNF236, ZNF667, ZSWIM4, ZYG11A
Column: 12862_2018_1120_MOESM3_ESM.docx-7-names

Paper: PMC5775542
